Gene lists read by software from the paper's tables and supplementary files (Rummagene). Names were converted to human gene symbols, whatever the organism studied; row order is not kept.

Genes (12): CEBPD DDIT4 DKK1 FABP4 FOXO1 ID1 LGALS3 LPL NONO PPARG RPL27 YWHAZ
Column: srep42110.nxml--Gene_homolog
Caption: PPARG, FOXO1, FABP4, ID1, and LGALS3, and candidate reference genes RPL27, NONO, and YWHAZ (**Table 4**)  Candidate markers identified by RNAseq and validated by qPCRRecoveryDKK1CEBPDLPLPPARGID1LGALS3DDIT4FOXO1FABP4RPL27NONOYWHAZ

Paper: PMC5301240
